Gene lists read by software from the paper's tables and supplementary files (Rummagene). Names were converted to human gene symbols, whatever the organism studied; row order is not kept.

Genes (53): AP1M1 AP2M1 AP3M1 AP4M1 ARF1 ARF3 ARF4 ARF5 ARF6 GGA1 GGA2 GGA3 RAB10 RAB11A RAB12 RAB13 RAB14 RAB15 RAB17 RAB18 RAB19 RAB1A RAB20 RAB21 RAB22A RAB23 RAB24 RAB25 RAB26 RAB27A RAB28 RAB29 RAB2A RAB30 RAB31 RAB32 RAB33B RAB34 RAB35 RAB36 RAB37 RAB38 RAB39A RAB3A RAB40A RAB42 RAB43 RAB4A RAB5A RAB6A RAB7A RAB8A RAB9A
Column: JCB_202408173.nxml-Table_1-Unnamed_0

Paper: PMC11554844
